Paper: PMC6850921
Source: Rummagene, which extracts columns of genes from supplementary tables. Genes are given as human symbols even where the study used another organism, and not in the table's order.

Column: JCMM-23-8139.nxml--mRNA
Caption: as the manufacturer's instructions (Roche). Primers used in this work are shown in Table **1**  Sequences of the primers for qRT‐PCRANPBNPβ‐MHCNlrp3IL‐1βMCP‐1COX2GAPDHHDAC2HDAC3HDAC5HDAC6
Genes (8): GAPDH HDAC2 HDAC3 HDAC5 HDAC6 MT-CO2 NPPA NPPB
